Paper: PMC9912649
Gene lists read by software from the paper's tables and supplementary files (Rummagene). Names were converted to human gene symbols, whatever the organism studied; row order is not kept.

Column: 12885_2023_10606_MOESM3_ESM.xlsx-Table_S2-Unnamed_3
Caption: Supplementary Material 3
Genes (41): PPP1R14A ARHGAP15 COLQ UBTF PCSK5 ABO COL6A1 LTBP1 TIMP2 EFEMP1 TNRC6B GPR158 S100A10 STARD13 P2RY12 PIAS1 SLC25A28 GDNF CTAGE1 CRISPLD2 HLA-DQA1 EDEM1 FBXL13 C1QTNF7 PLEKHA1 BMPR1B PPP1R16B HLX CACNB2 ELN HAS2 ANO1 TRPS1 SCAPER SLC35F3 SEM1 CALCB BDNF NT5C1B SNX24 CWC27
